Paper: PMC11061979 (part 1 of 2)
Source: Rummagene, which extracts columns of genes from supplementary tables. Genes are given as human symbols even where the study used another organism, and not in the table's order.

Column: 12967_2024_5178_MOESM2_ESM.xlsx-Table_S1-Table_S1_Results_of_proteome-wide_Mendelian_randomization_analysis_1667_cis_pQTLs_of_coronary_heart_disease
Genes (1627): A1BG, A2M, A2ML1, AARS1, AARSD1, ABHD10, ABLIM3, ABO, ACADSB, ACADVL, ACAN, ACAT1, ACAT2, ACE, ACOT13, ACOT8, ACOX1, ACP1, ACP5, ACP6, ACVRL1, ADA, ADA2, ADAM15, ADAM23, ADAM8, ADAMTS13, ADAMTS15, ADAMTS16, ADAMTS5, ADAMTS8, ADAMTSL1, ADAMTSL2, ADGRB3, ADGRE2, ADGRF5, ADGRG1, ADH1A, ADH1C, ADH4, ADH5, ADH6, ADIPOQ, ADM, ADSS1, AFM, AFP, AGAP2, AGRN, AGRP, AGT, AGXT, AHCY, AHSG, AIF1L, AK1, AKR1A1, AKR1B1, AKR1C1, AKR1C4, AKR7A2, AKR7A3, AKT3, ALAD, ALCAM, ALDH1A1, ALDH3A1, ALDH6A1, ALDOB, ALKBH3, ALPG, ALPP, AMN, AMY2A, AMY2B, ANG, ANGPT1, ANGPT2, ANGPTL1, ANGPTL2, ANGPTL3, ANKRD27, ANPEP, ANTXR2, ANXA11, ANXA2, ANXA4, ANXA5, AOC1, AOC3, AP1G2, AP2A2, APBB1IP, APCS, APMAP, APOA5, APOB, APOBEC3G, APOC3, APOE, APOF, APOH, APOL1, APOL3, APP, ARB2A, AREG, ARFIP1, ARG1, ARG2, ARHGAP45, ARHGEF25, ARPC1B, ARSA, ARSB, ARSK, ART3, ART4, ASAH2, ASF1A, ASGR1, ASL, ASPH, ASPN, ASRGL1, ATOX1, ATP1B2, ATP5IF1, ATRN, ATXN10, ATXN3, AXIN1, AXL, AZGP1, B3GAT3, B3GLCT, B4GALT1, B4GALT2, B4GAT1, BAG3, BAIAP2, BANK1, BCAM, BCAN, BCHE, BDH2, BDNF, BET1L, BIN1, BLMH, BMP6, BMPER, BOC, BOLA1, BOLA3, BPHL, BPI, BPIFB1, BPNT2, BRSK2, BST1, BST2, BTC, BTD, C1QA, C1QC, C1QTNF3, C1QTNF5, C1QTNF9, C1R, C1S, C1orf198, C2CD2L, C3, C5, C6, C7, C8G, C9, CA1, CA10, CA12, CA13, CA3, CA4, CA5A, CA6, CA8, CABLES2, CACNA2D3, CADM1, CALCA, CALCB, CALCOCO1, CALCOCO2, CAMKK1, CAMP, CANT1, CAPG, CAPN2, CARD9, CASP3, CASP8, CASS4, CAT, CBLN1, CBLN4, CBR1, CBR3, CCDC126, CCDC80, CCL13, CCL14, CCL15, CCL16, CCL17, CCL18, CCL2, CCL20, CCL23, CCL24, CCL25, CCL27, CCL3, CCL3L1, CCL4, CCL5, CCL7, CCL8, CCM2, CCN1, CCN2, CCN3, CCN4, CCNH, CCS, CD109, CD14, CD160, CD163, CD164, CD177, CD200, CD200R1, CD207, CD209, CD22, CD274, CD276, CD28, CD300A, CD300C, CD300E, CD300LF, CD300LG, CD302, CD33, CD38, CD4, CD40, CD46, CD48, CD55, CD58, CD59, CD5L, CD6, CD68, CD69, CD7, CD72, CD74, CD79B, CD83, CD8A, CDC27, CDCP1, CDH17, CDH2, CDH5, CDH6, CDHR2, CDHR5, CDKN1A, CDNF, CEACAM8, CEL, CELA2A, CELA3A, CEMIP2, CEP20, CEP43, CERT1, CETN3, CFD, CFH, CFHR2, CFHR3, CFHR5, CFI, CGREF1, CHAC2, CHGA, CHGB, CHI3L1, CHIT1, CHL1, CHMP1A, CHMP2B, CHRD, CHRDL2, CHST15, CHST4, CHST9, CIAPIN1, CINP, CKAP4, CKM, CKMT2, CLEC10A, CLEC11A, CLEC12A, CLEC1A, CLEC1B, CLEC3B, CLEC4C, CLEC4D, CLEC4G, CLEC6A, CLEC7A, CLIC5, CLIP2, CLN5, CLPS, CLUL1, CMBL, CNDP1, CNN1, CNP, CNPY4, CNRIP1, CNTFR, CNTN1, CNTN2, CNTN3, CNTN4, CNTN5, CNTNAP2, COCH, COL10A1, COL15A1, COL2A1, COL4A1, COL6A1, COL6A2, COL6A3, COL9A1, COLEC11, COLEC12, COMP, COMT, CPA1, CPA4, CPB1, CPB2, CPE, CPLX1, CPM, CPN2, CPNE1, CPOX, CPPED1, CPQ, CPVL, CPXM1, CPZ, CR1, CR2, CRABP2, CRACR2A, CRADD, CRAT, CREG1, CRELD1, CRELD2, CRH, CRHBP, CRIP2, CRIPTO, CRISP2, CRLF1, CRNN, CROT, CRP, CRTAC1, CRTAM, CRYBB1, CRYGD, CRYZ, CSF1, CSF2RB, CSGALNACT2, CSRP1, CST1, CST2, CST3, CST4, CST5, CST6, CST7, CSTB, CTRB1, CTRC, CTSB, CTSC, CTSD, CTSF, CTSH, CTSL, CTSO, CTSS, CTSV, CX3CL1, CXADR, CXCL1, CXCL11, CXCL12, CXCL13, CXCL14, CXCL16, CXCL5, CXCL6, CXCL8, CXCL9, CYTL1, DAPP1, DARS1, DBI, DCBLD2, DCLK1, DDC, DDT, DDX19A, DDX19B, DECR2, DEF6, DEFB1, DKK1, DKK3, DKKL1, DLD, DLK2, DLL1, DNAJB1, DNAJB11, DNAJB12, DNAJB4, DNAJB6, DNAJC10, DNAJC30, DNER, DNMBP, DNPH1, DPEP1, DPP4, DPP6, DPP7, DPT, DPY30, DRAXIN, DSC2, DSCAM, DSG2, DSG3, DTD1, DTD2, DTX3, DTYMK, DUSP28, DUT, DYNLL2, ECH1, ECHS1, ECI2, ECM1, EDAR, EFEMP1, EFNA1, EFNA3, EFS, EGFL7, EGFR, EGLN1, ELMO1, ELOA, ENAH, ENDOU, ENG, ENGASE, ENO3, ENPP2, ENPP5, ENPP6, ENPP7, ENSA, ENTPD1, ENTPD5, ENTPD6, EPB41, EPHA1, EPHA10, EPHA2, EPHA4, EPHB1, EPHB2, EPHB4, EPHB6, EPO, EPS8L2, ERAP1, ERAP2, ERBB2, EREG, ERLEC1, ERN1, ERO1B, ESAM, ESD, ESM1, ESS2, ETFA, EVA1C, F11, F11R, F13B, F2, F2R, F5, F7, FABP1, FABP2, FABP4, FABP5, FABP6, FABP9, FAH, FAHD1, FAIM, FAM151A, FAM162A, FAM171B, FAM177A1, FAM20A, FAM20B, FAM234B, FAM3B, FAM3D, FAP, FAS, FASLG, FASN, FBLN1, FBLN5, FBP1, FBP2, FCAR, FCER2, FCGR2A, FCGR3B, FCMR, FCN1, FCN2, FCRL1, FCRL2, FCRL3, FCRL6, FCRLB, FER, FES, FETUB, FGF2, FGF21, FGF23, FGF5, FGF7, FGFBP1, FGFBP3, FGFR1, FGFR2, FGFR3, FGG, FGL1, FH, FIS1, FJX1, FKBP1B, FKBP4, FKBP5, FLII, FLRT2, FLRT3, FMOD, FN1, FOLH1, FOLR1, FOLR2, FOXO1, FRZB, FST, FSTL1, FTCD, FUCA1, FUT3, FUT5, FUT8, FXYD5, GAA, GALNT10, GALNT13, GALNT16, GALNT2, GALNT3, GALP, GAS1, GAS6, GATM, GBP1, GC, GCDH, GCKR, GCLM, GCNT1, GDF15, GDNF, GFER, GFRA1, GFRA2, GFRAL, GGH, GGPS1, GGT1, GGT5, GHR, GKN2, GLB1, GLCE, GLIPR2, GLO1, GLRX, GLRX3, GLT8D2, GLTPD2, GLYAT, GMPR, GMPR2, GNLY, GNMT, GNPDA1, GNPTG, GNRH2, GOLM1, GP2, GP5, GP6, GPA33, GPC1, GPC5, GPC6, GPCPD1, GPD1, GPNMB, GPR37, GPX7, GRAMD1C, GREM1, GRHPR, GRK5, GRN, GRPEL1, GSN, GSR, GSS, GSTA1, GSTA3, GSTO1, GSTP1, GSTT2B, GSTZ1, GUCA2B, GUK1, GXYLT1, GZMA, GZMB, GZMH, GZMK, H6PD, HABP4, HADH, HAGH, HAPLN1, HAPLN4, HAVCR1, HAVCR2, HBQ1, HBZ, HCLS1, HDGF, HDGFL3, HDHD2, HDHD3, HEBP1, HEXB, HGD, HGF, HGFAC, HHIP, HIBCH, HJV, HMBS, HMOX1, HNMT, HOMER2, HP, HPCAL1, HPGDS, HPSE, HRG, HS3ST3B1, HS6ST1, HSD17B14, HSF1, HSP90B1, HSPG2, HTATIP2, HTRA1, HYAL1, HYOU1, ICAM1, ICAM3, ICAM4, ICAM5, ICOSLG, IDI1, IDI2, IDO1, IDUA, IFI16, IFNAR1, IFNGR1, IFNGR2, IFNL1, IFNLR1, IGF1R, IGF2R, IGFALS, IGFBP2, IGFBP3, IGFBP5, IGFBP6, IGFBP7, IGFBPL1, IGFLR1, IGLL1, IGLON5, IGSF3, IGSF8, IHH, IL10, IL10RB, IL11RA, IL12B, IL12RB1, IL12RB2, IL15RA, IL16, IL17B, IL17D, IL17RB, IL17RD, IL18, IL18R1, IL18RAP, IL1R1, IL1R2, IL1RAP, IL1RN, IL22RA1, IL22RA2, IL23R, IL27, IL2RA, IL2RB, IL32, IL33R, IL34, IL36R, IL4R, IL5RA, IL6R, IL6ST, IL7R, IL9, IMPA1, INHBB, INHBC, INPP5B, INSL5, IPCEF1, IQGAP2, IRAG1, IRAK4, IRF3, ISG15, ISLR2, ISOC1, ITGA11, ITGA2, ITGA6, ITGAM, ITGAV, ITGB2, ITGB5, ITGB6, ITGB7, ITIH1, ITIH2, ITIH3, ITIH4, ITIH5, ITLN1, ITPKA, IVD, KAZALD1, KCNAB2, KDR, KIAA1549L, KIAA2013, KIR2DL4, KIR2DL5A, KIRREL2, KIT, KITLG, KL, KLB, KLK1, KLK10, KLK11, KLK12, KLK13, KLK14, KLK3, KLK4, KLK7, KLK8, KLKB1, KLRB1, KLRD1, KLRK1, KNG1, KPNA6, KREMEN1, KRT20, KRT5, KYAT3, KYNU, LAG3, LAIR1, LAIR2, LAMA4, LAMC2, LAMP3, LANCL1, LARGE1, LAYN, LBP, LCN1, LCT, LDHC, LDLRAP1, LEAP2, LECT2, LEP, LEPR, LGALS1, LGALS2, LGALS3, LGALS4, LGALS8, LGALSL, LGMN, LGR4, LIFR, LILRA2, LILRA3, LILRA4, LILRA5, LILRA6, LILRB2, LILRB5, LIMA1, LIPN, LMAN2L, LMNB1, LPA, LPL, LPO, LRIG1, LRIG3, LRP11, LRP12, LRP4, LRP8, LRPAP1, LRRC15, LRRN1, LSAMP, LSP1, LTBP2, LTBP3, LTBR, LTF, LUM, LXN, LY6D, LY75, LY9, LY96, LYAR, LYPD3, LYPD8, LYVE1, LYZ, LZIC, MAD1L1, MAGI2, MAN1A2, MAN1C1, MANBA, MANEA, MANF, MANSC1, MANSC4, MAP4K5, MAPK12, MAPK13, MAPK9, MAPRE2, MARCO, MASP1, MATN2, MATN3, MATN4, MAVS, MAX, MBL2, MCAM, MCEE, MCF2L, MCL1, MDGA1, MEGF9, MEP1B, MEPE, MERTK, METAP1, METTL24, MFAP2, MFAP4, MFGE8, MFNG, MGAT1, MGAT2, MGAT4B, MGAT4C, MGLL, MGMT, MGP, MIA, MITD1, MLYCD, MMAB, MME, MMP1, MMP10, MMP12, MMP13, MMP16, MMP19, MMP3, MMP7, MMP8, MMP9, MPHOSPH8, MPI, MPO, MPPED2, MRC2, MSLN, MSRA, MST1, MTHFD2, MTHFS, MTIF3, MTMR6, MTPAP, MTRF1L, MUC13, MUC16, MX1, MXRA7, MXRA8, MYBPC1, MYDGF, MYOC, MYORG, MYZAP, NAAA, NADK, NAGK, NAGLU, NAGPA, NANS, NAP1L4, NAPG, NAXE, NBL1, NCAM1, NCAM2, NCAN, NCR1, NCS1, NDE1, NDRG3, NDST1, NECTIN2, NECTIN4, NEGR1, NEK7, NELL1, NEO1, NETO1, NFASC, NFKB1, NFKBIE, NFU1, NHEJ1, NID2, NIT2, NLGN1, NLGN2, NMB, NME4, NMRAL1, NMRK1, NNMT, NOG, NPL, NPNT, NPPA, NPPB, NPTX1, NPTX2, NPTXR, NPW, NQO1, NRP1, NRP2, NRTN, NSFL1C, NT5C, NT5C3A, NT5C3B, NT5DC3, NT5E, NT5M, NTF3, NTM, NTN1, NTN4, NTRK3, NUB1, NUCB2, NUDCD3, NUDT12, NUDT2, NUDT5, NUDT9, OAF, OAS1, OBP2B, ODAM, OGN, OLFM1, OLFM2, OLFM3, OLFML3, OMG, ORM1, OSCAR, OSMR, OVCA2, OXT, P4HB, PACSIN3, PADI2, PADI4, PAEP, PAG1, PAM, PAMR1, PAPPA, PARP1, PARVA, PATE4, PBLD, PC, PCBD1, PCDH1, PCDH17, PCNP, PCOLCE, PCOLCE2, PCSK1, PCSK2, PCSK7, PCSK9, PCYOX1, PDCD1LG2, PDCD5, PDCD6, PDCD6IP, PDE3A, PDE4A, PDE5A, PDGFC, PDGFD, PDGFRA, PDIA5, PDK1, PDK2, PDLIM1, PDLIM4, PEAR1, PEBP1, PECR, PENK, PF4, PF4V1, PFKFB2, PFKM, PGF, PGLYRP1, PGLYRP2, PGLYRP3, PGM1, PGP, PIANP, PIGR, PIK3AP1, PIK3IP1, PILRA, PILRB, PIP, PIP4K2A, PKLR, PKP2, PLA2G12B, PLA2G15, PLA2G1B, PLA2G2A, PLA2G7, PLA2R1, PLAT, PLAUR, PLCG2, PLD3, PLEK, PLEKHA1, PLEKHA7, PLG, PLOD2, PLTP, PLXDC1, PLXDC2, PLXNA1, PLXNA4, PLXNB2, PLXNC1, PLXND1, PMEL, PMM2, PNLIPRP1, PNLIPRP2, PODXL, POFUT1, POGLUT1, POGLUT3, POLI, POLM, POMGNT2, PON1, PON2, PON3, POR, PPA1, PPCDC, PPCS, PPFIA1, PPIC, PPID, PPIE, PPIL1, PPP1R14A, PPT1, PRDX1, PRDX3, PRDX6, PRELP, PREP, PROK1, PROK2, PROS1, PRPSAP1, PRPSAP2, PRSS2, PRSS22, PRSS27, PRSS3, PRSS57, PRSS8, PRTFDC1, PRTG, PRXL2A, PSAPL1, PSG1, PSG3, PSG4, PSG7, PSMB4, PSMD9, PSME2, PSRC1, PTGDS, PTGES2, PTGFRN, PTGR1, PTGR3, PTHLH, PTK7, PTN, PTPRF, PTPRJ, PTPRM, PTPRN2, PTPRS, PTS, PTX3, PVALB, PVR, PXDN, PXN, PZP, QDPR, QPCT, QPCTL, QSOX1, QSOX2, RAB22A, RAB31, RAB6B, RABGAP1L, RALB, RAP1GDS1, RARRES1, RARRES2, RBKS, RBM17, RBP1, RBP2, RBP4, RBP5, RECQL, REG1A, REG1B, REG3A, REG3G, RELT, REN, RET, REXO2, RFESD, RGMA, RGMB, RIDA, RIGI, RMDN1, RNASE1, RNASE2, RNASE3, RNASE4, RNASE6, RNASET2, RNPEP, ROBO1, ROBO2, ROR1, ROR2, RPIA, RPN1, RPS6KA1, RRM1, RRM2B, RSPO1, RSPO3, RTBDN, RTN4IP1, RTN4R, RTP4, RWDD1, S100A14, S100A16, S100A4, SAA1, SAA2, SAA4, SAMD9L, SAR1A, SARS2, SAT2, SBDS, SCAMP3, SCARA5, SCARB2, SCARF1, SCARF2, SCG3, SCGB1A1, SCGB3A1, SCGB3A2, SCLY, SCO2, SCRN1, SCUBE1, SCUBE3, SDC1, SDCBP2, SDF2, SDF2L1, SECTM1, SELE, SELL, SELP, SELPLG, SEMA3C, SEMA3G, SEMA4A, SEMA4D, SEMA5A, SEMA6A, SEMA6B, SEMA7A, SEPSECS, SERPINA1, SERPINA10, SERPINA11, SERPINA12, SERPINA3, SERPINA4, SERPINA5, SERPINA9, SERPINB13, SERPINB5, SERPINB8, SERPINB9, SERPINE1, SERPINE2, SERPINF1, SERPINF2, SERPING1, SERPINH1, SESTD1, SETMAR, SEZ6L, SEZ6L2, SF3B4, SFRP1, SFRP4, SFTPA1, SFTPA2, SFTPB, SFTPD, SGK3, SH3BGRL2, SH3BGRL3, SHANK3, SHBG, SHH, SHMT1, SIAE, SIGLEC1, SIGLEC12, SIGLEC14, SIGLEC5, SIGLEC6, SIGLEC7, SIRPG, SIRT3, SKAP1, SLAMF1, SLAMF6, SLAMF7, SLAMF8, SLC16A1, SLC39A14, SLC39A5, SLITRK1, SLITRK3, SLITRK6, SLPI, SMAP1, SMOC1, SMOC2, SMPD1, SMPDL3A, SNAP29, SNCA, SNCG, SNPH, SNX1, SNX8, SNX9, SOD1, SORCS2, SORD, SORT1, SOST, SPARCL1, SPATA20, SPHK1, SPHK2, SPINK1, SPINK2, SPINK4, SPINK5, SPINK6, SPINK7, SPINT1, SPINT2, SPINT3, SPOCK1, SPOCK2, SPOCK3, SPON1, SPON2, SPRY2, SRA1, SRGN, SRI, SRL, SSC4D, SSC5D, ST3GAL1, ST3GAL6, ST6GAL1, ST8SIA6, STAMBPL1, STARD5, STIM1, STK4, STX16, SULT1A1, SULT1A3, SULT2A1, SUMF2, SV2A, SVEP1, SWAP70, SYK, SYT11, TAC1, TACSTD2, TAFA5, TAGLN, TAGLN2, TBC1D17, TBC1D23, TBCB, TBCC, TCEA2, TCL1A, TCN1, TDRKH, TEC, TEK, TES, TESC, TF, TFF1, TFF2, TFPI, TFPI2, TFRC, TGFA, TGFB1, TGFBI, TGFBR3, TGM2, TGM3, TGM4, THBD, THBS2, THBS4, THG1L, THOP1, THPO, THSD1, THY1, TIE1, TIGIT, TIMD4, TIMP3, TIMP4, TINAGL1, TIRAP, TK2, TLE5, TLR3, TMEM106A, TMEM106B, TMEM132A, TMEM132B, TMEM132C, TMEM132D, TMEM190, TMPRSS15, TMPRSS5, TNFAIP3, TNFAIP6, TNFAIP8, TNFRSF10B, TNFRSF11A, TNFRSF13B, TNFRSF14, TNFRSF17, TNFRSF19, TNFRSF1B, TNFRSF6B, TNFRSF8, TNFRSF9, TNFSF10, TNFSF11, TNFSF12, TNFSF13, TNFSF14, TNFSF8, TNR, TP53I3, TPM4, TPMT, TPPP3, TPSB2, TPST1, TPST2, TRDMT1, TREML2, TRIM3, TRIM5, TSG101, TSTD1, TWSG1, TXNDC15, TXNL4B, TYMP, TYRO3, UBASH3B, UBE2F, UBXN2B, UCMA, UGDH, UGT1A6, ULK3, UMOD, UNC45A, UNC5C, UNC5D, UPP1, UROD, UROS, USP15, UST, VAMP5, VASH1, VASN, VAT1, VAV1, VCAM1, VCAN, VEGFA, VEGFC, VIM, VIT, VMO1, VNN2, VOPP1, VPS26A, VSIR, VSTM1, VSTM2L, VTCN1, VWA2, WARS1, WASF1, WASF3, WFDC1, WFDC2, WFIKKN1, WFIKKN2, WIF1, WWP2, XCL1, XCL2, XXYLT1, YWHAB, ZBTB16, ZFAND1, ZG16B, ZYX

Column: 12967_2024_5178_MOESM2_ESM.xlsx-Table_S3-Table_S3_Results_of_proteome-wide_Mendelian_randomization_analysis_1655_cis_pQTLs_of_myocardial_infarction
Genes (1616): A1BG, A2M, A2ML1, AARS1, AARSD1, ABHD10, ABLIM3, ABO, ACADSB, ACADVL, ACAN, ACAT1, ACAT2, ACE, ACOT13, ACOT8, ACOX1, ACP1, ACP5, ACP6, ACVRL1, ADA, ADA2, ADAM15, ADAM23, ADAM8, ADAMTS13, ADAMTS15, ADAMTS16, ADAMTS5, ADAMTS8, ADAMTSL1, ADGRB3, ADGRE2, ADGRF5, ADGRG1, ADH1A, ADH1C, ADH4, ADH5, ADH6, ADIPOQ, ADM, ADSS1, AFM, AFP, AGAP2, AGRN, AGRP, AGT, AGXT, AHSG, AIF1L, AK1, AKR1A1, AKR1B1, AKR1C1, AKR1C4, AKR7A2, AKR7A3, AKT3, ALAD, ALCAM, ALDH1A1, ALDH3A1, ALDH6A1, ALDOB, ALKBH3, ALPG, ALPP, AMIGO2, AMN, AMY2A, AMY2B, ANG, ANGPT1, ANGPT2, ANGPTL1, ANGPTL2, ANGPTL3, ANKRD27, ANPEP, ANTXR2, ANXA11, ANXA2, ANXA4, ANXA5, AOC1, AOC3, AP1G2, AP2A2, APBB1IP, APCS, APMAP, APOA5, APOB, APOBEC3G, APOC3, APOE, APOF, APOH, APOL1, APOL3, APP, ARB2A, AREG, ARFIP1, ARG1, ARG2, ARHGAP45, ARHGEF25, ARPC1B, ARSA, ARSB, ARSK, ART3, ART4, ASAH2, ASF1A, ASGR1, ASL, ASPH, ASPN, ASRGL1, ATOX1, ATP1B2, ATP5IF1, ATRN, ATXN10, ATXN3, AXIN1, AXL, AZGP1, B3GAT3, B3GLCT, B4GALT1, B4GALT2, B4GAT1, BAG3, BAIAP2, BANK1, BCAM, BCAN, BCHE, BDH2, BDNF, BET1L, BIN1, BLMH, BMP6, BMPER, BOC, BOLA1, BOLA3, BPHL, BPI, BPIFB1, BPNT2, BRSK2, BST1, BST2, BTC, BTD, C1QA, C1QC, C1QTNF3, C1QTNF5, C1QTNF9, C1R, C1S, C1orf198, C2CD2L, C3, C5, C6, C7, C8G, C9, CA1, CA10, CA12, CA13, CA3, CA4, CA5A, CA6, CA8, CABLES2, CACNA2D3, CADM1, CALCA, CALCB, CALCOCO1, CALCOCO2, CAMKK1, CAMP, CANT1, CAPG, CAPN2, CARD9, CASP3, CASP8, CASS4, CAT, CBLN1, CBLN4, CBR1, CBR3, CCDC126, CCDC80, CCL13, CCL14, CCL15, CCL16, CCL17, CCL18, CCL2, CCL20, CCL23, CCL24, CCL25, CCL27, CCL3, CCL3L1, CCL4, CCL5, CCL7, CCL8, CCM2, CCN1, CCN2, CCN3, CCN4, CCNH, CCS, CD109, CD14, CD160, CD163, CD164, CD177, CD200, CD200R1, CD207, CD209, CD22, CD274, CD276, CD28, CD300A, CD300C, CD300E, CD300LF, CD300LG, CD302, CD33, CD38, CD4, CD40, CD46, CD48, CD55, CD58, CD59, CD5L, CD6, CD68, CD69, CD7, CD72, CD74, CD79B, CD83, CD8A, CDC27, CDCP1, CDH17, CDH2, CDH5, CDH6, CDHR2, CDHR5, CDKN1A, CDNF, CEACAM8, CEL, CELA2A, CELA3A, CEMIP2, CEP20, CEP43, CERT1, CETN3, CFD, CFH, CFHR2, CFHR3, CFHR5, CFI, CGREF1, CHAC2, CHGA, CHGB, CHI3L1, CHIT1, CHL1, CHMP1A, CHMP2B, CHRD, CHRDL2, CHST15, CHST4, CHST9, CIAPIN1, CINP, CKAP4, CKM, CKMT2, CLEC10A, CLEC11A, CLEC12A, CLEC1A, CLEC1B, CLEC3B, CLEC4C, CLEC4D, CLEC4G, CLEC6A, CLEC7A, CLIC5, CLIP2, CLN5, CLPS, CLUL1, CMBL, CNDP1, CNN1, CNP, CNPY4, CNRIP1, CNTFR, CNTN1, CNTN2, CNTN3, CNTN4, CNTN5, CNTNAP2, COCH, COL10A1, COL15A1, COL2A1, COL4A1, COL6A1, COL6A2, COL6A3, COL9A1, COLEC11, COLEC12, COMT, CPA1, CPA4, CPB1, CPB2, CPE, CPLX1, CPM, CPN2, CPNE1, CPOX, CPPED1, CPQ, CPVL, CPXM1, CPZ, CR1, CR2, CRABP2, CRACR2A, CRADD, CRAT, CREG1, CRELD1, CRELD2, CRH, CRHBP, CRIP2, CRIPTO, CRISP2, CRLF1, CRNN, CROT, CRP, CRTAC1, CRTAM, CRYBB1, CRYGD, CRYZ, CSF1, CSF2RB, CSGALNACT2, CSRP1, CST1, CST2, CST3, CST4, CST5, CST6, CST7, CSTB, CTRB1, CTRC, CTSB, CTSC, CTSD, CTSF, CTSH, CTSL, CTSO, CTSS, CTSV, CX3CL1, CXADR, CXCL1, CXCL11, CXCL12, CXCL13, CXCL14, CXCL16, CXCL5, CXCL6, CXCL8, CXCL9, CYTL1, DAPP1, DARS1, DBI, DCBLD2, DCLK1, DDC, DDT, DDX19A, DDX19B, DECR2, DEF6, DEFB1, DKK1, DKK3, DKKL1, DLD, DLK2, DLL1, DNAJB1, DNAJB11, DNAJB12, DNAJB4, DNAJB6, DNAJC10, DNAJC30, DNER, DNMBP, DNPH1, DPEP1, DPP4, DPP6, DPP7, DPT, DPY30, DRAXIN, DSC2, DSCAM, DSG2, DSG3, DTD1, DTD2, DTX3, DUSP28, DUT, DYNLL2, ECH1, ECHS1, ECI2, ECM1, EDAR, EFEMP1, EFNA1, EFNA3, EFS, EGFR, EGLN1, ELMO1, ELOA, ENAH, ENDOU, ENG, ENGASE, ENO3, ENPP2, ENPP5, ENPP6, ENPP7, ENSA, ENTPD1, ENTPD5, ENTPD6, EPB41, EPHA1, EPHA10, EPHA2, EPHA4, EPHB1, EPHB2, EPHB4, EPHB6, EPO, EPS8L2, ERAP1, ERAP2, ERBB2, EREG, ERLEC1, ERN1, ERO1B, ESAM, ESD, ESM1, ESS2, ETFA, EVA1C, F11, F11R, F13B, F2, F2R, F5, F7, FABP1, FABP2, FABP4, FABP5, FABP6, FABP9, FAH, FAHD1, FAIM, FAM151A, FAM162A, FAM171B, FAM177A1, FAM20A, FAM20B, FAM234B, FAM3B, FAM3D, FAP, FAS, FASLG, FASN, FBLN1, FBLN5, FBP1, FBP2, FCAR, FCER2, FCGR2A, FCGR3B, FCMR, FCN1, FCN2, FCRL1, FCRL2, FCRL3, FCRL6, FCRLB, FER, FES, FETUB, FGF2, FGF21, FGF23, FGF5, FGF7, FGFBP1, FGFBP3, FGFR1, FGFR2, FGFR3, FGG, FGL1, FH, FIS1, FJX1, FKBP1B, FKBP4, FKBP5, FLII, FLRT2, FLRT3, FMOD, FN1, FOLH1, FOLR1, FOLR2, FOXO1, FRZB, FST, FSTL1, FUCA1, FUT3, FUT5, FUT8, FXYD5, GAA, GALNT10, GALNT13, GALNT16, GALNT2, GALNT3, GALP, GAS1, GAS6, GATM, GBP1, GC, GCDH, GCKR, GCLM, GCNT1, GDF15, GDNF, GFER, GFRA1, GFRA2, GFRAL, GGH, GGPS1, GGT1, GGT5, GHR, GKN2, GLB1, GLCE, GLIPR2, GLO1, GLRX, GLRX3, GLT8D2, GLTPD2, GLYAT, GMPR, GMPR2, GNLY, GNMT, GNPDA1, GNPTG, GNRH2, GOLM1, GP2, GP5, GP6, GPA33, GPC1, GPC5, GPC6, GPCPD1, GPD1, GPNMB, GPR37, GPX7, GRAMD1C, GREM1, GRHPR, GRK5, GRN, GRPEL1, GSN, GSR, GSS, GSTA1, GSTA3, GSTO1, GSTP1, GSTT2B, GSTZ1, GUCA2B, GUK1, GXYLT1, GZMA, GZMB, GZMK, H6PD, HABP4, HADH, HAGH, HAPLN1, HAPLN4, HAVCR1, HAVCR2, HBQ1, HBZ, HCLS1, HDGF, HDGFL3, HDHD2, HDHD3, HEBP1, HEXB, HGD, HGF, HGFAC, HHIP, HIBCH, HJV, HMBS, HMOX1, HNMT, HOMER2, HP, HPCAL1, HPGDS, HPSE, HRG, HS3ST3B1, HS6ST1, HS6ST3, HSD17B14, HSF1, HSP90B1, HSPG2, HTATIP2, HTRA1, HYAL1, HYOU1, ICAM1, ICAM3, ICAM4, ICAM5, ICOSLG, IDI1, IDI2, IDO1, IDUA, IFI16, IFNAR1, IFNGR1, IFNGR2, IFNL1, IFNLR1, IGF1R, IGF2R, IGFALS, IGFBP2, IGFBP3, IGFBP5, IGFBP6, IGFBP7, IGFBPL1, IGFLR1, IGLL1, IGLON5, IGSF3, IGSF8, IHH, IL10, IL10RB, IL11RA, IL12B, IL12RB1, IL12RB2, IL15RA, IL16, IL17B, IL17D, IL17RB, IL17RD, IL18, IL18R1, IL18RAP, IL1R1, IL1R2, IL1RAP, IL1RN, IL22RA1, IL22RA2, IL23R, IL27, IL2RA, IL2RB, IL32, IL33R, IL34, IL36R, IL4R, IL5RA, IL6R, IL6ST, IL7R, IL9, IMPA1, INHBB, INHBC, INPP5B, INSL5, IPCEF1, IQGAP2, IRAG1, IRAK4, IRF3, ISLR2, ISOC1, ITGA11, ITGA2, ITGA6, ITGAM, ITGAV, ITGB2, ITGB5, ITGB6, ITGB7, ITIH1, ITIH2, ITIH3, ITIH4, ITIH5, ITLN1, ITPKA, IVD, KAZALD1, KCNAB2, KDR, KIAA1549L, KIAA2013, KIR2DL4, KIR2DL5A, KIRREL2, KIT, KITLG, KL, KLB, KLK1, KLK10, KLK11, KLK12, KLK13, KLK14, KLK3, KLK4, KLK7, KLK8, KLKB1, KLRB1, KLRK1, KNG1, KPNA6, KREMEN1, KRT20, KRT5, KYAT3, KYNU, LAG3, LAIR1, LAIR2, LAMA4, LAMC2, LAMP3, LANCL1, LARGE1, LAYN, LBP, LCN1, LCT, LDHC, LDLRAP1, LEAP2, LECT2, LEP, LEPR, LGALS1, LGALS2, LGALS3, LGALS4, LGALS8, LGALSL, LGMN, LGR4, LIFR, LILRA2, LILRA3, LILRA4, LILRA5, LILRA6, LILRB2, LILRB5, LIMA1, LIPN, LMAN2L, LMNB1, LPA, LPL, LPO, LRIG1, LRIG3, LRP11, LRP12, LRP4, LRP8, LRPAP1, LRRC15, LRRN1, LSAMP, LSP1, LTBP2, LTBP3, LTBR, LTF, LUM, LXN, LY6D, LY75, LY9, LY96, LYAR, LYPD3, LYPD8, LYVE1, LYZ, LZIC, MAD1L1, MAGI2, MAN1A2, MAN1C1, MANBA, MANEA, MANF, MANSC1, MANSC4, MAP4K5, MAPK12, MAPK13, MAPK9, MAPRE2, MARCO, MASP1, MATN2, MATN3, MATN4, MAVS, MAX, MBL2, MCAM, MCEE, MCF2L, MCL1, MDGA1, MEGF9, MEP1B, MEPE, MERTK, METAP1, METTL24, MFAP2, MFAP4, MFGE8, MFNG, MGAT1, MGAT2, MGAT4B, MGAT4C, MGLL, MGMT, MGP, MIA, MITD1, MLYCD, MMAB, MME, MMP1, MMP10, MMP12, MMP13, MMP16, MMP19, MMP3, MMP7, MMP8, MMP9, MPHOSPH8, MPI, MPO, MPPED2, MRC2, MSLN, MSRA, MST1, MTHFD2, MTHFS, MTIF3, MTMR6, MTPAP, MTRF1L, MUC13, MUC16, MX1, MXRA7, MXRA8, MYBPC1, MYDGF, MYOC, MYORG, MYZAP, NAAA, NADK, NAGK, NAGLU, NAGPA, NANS, NAP1L4, NAPG, NAXE, NBL1, NCAM1, NCAM2, NCAN, NCR1, NCS1, NDE1, NDRG3, NDST1, NECTIN2, NECTIN4, NEGR1, NEK7, NELL1, NEO1, NETO1, NFASC, NFKB1, NFKBIE, NFU1, NHEJ1, NID2, NIT2, NLGN1, NLGN2, NMB, NME4, NMRAL1, NMRK1, NNMT, NPL, NPNT, NPPA, NPPB, NPTX1, NPTX2, NPTXR, NPW, NQO1, NRP1, NRP2, NRTN, NSFL1C, NT5C, NT5C3A, NT5C3B, NT5DC3, NT5E, NT5M, NTF3, NTM, NTN1, NTN4, NTRK3, NUB1, NUCB2, NUDCD3, NUDT12, NUDT2, NUDT5, NUDT9, OAF, OAS1, OBP2B, ODAM, OGN, OLFM1, OLFM2, OLFM3, OLFML3, OMG, ORM1, OSCAR, OSMR, OVCA2, OXT, P4HB, PACSIN3, PADI2, PADI4, PAEP, PAG1, PAM, PAMR1, PAPPA, PARP1, PARVA, PATE4, PBLD, PC, PCBD1, PCDH1, PCDH17, PCNP, PCOLCE, PCOLCE2, PCSK1, PCSK2, PCSK7, PCSK9, PCYOX1, PDCD1LG2, PDCD5, PDCD6, PDCD6IP, PDE3A, PDE4A, PDE5A, PDGFC, PDGFD, PDGFRA, PDIA5, PDK1, PDK2, PDLIM1, PDLIM4, PEAR1, PEBP1, PECR, PENK, PF4, PF4V1, PFKFB2, PFKM, PGF, PGLYRP1, PGLYRP2, PGLYRP3, PGM1, PGP, PIANP, PIGR, PIK3AP1, PIK3IP1, PILRA, PILRB, PIP, PIP4K2A, PKLR, PKP2, PLA2G12B, PLA2G15, PLA2G1B, PLA2G2A, PLA2G7, PLA2R1, PLAT, PLAUR, PLCG2, PLD3, PLEK, PLEKHA1, PLEKHA7, PLG, PLOD2, PLTP, PLXDC1, PLXDC2, PLXNA1, PLXNA4, PLXNB2, PLXNC1, PLXND1, PMEL, PMM2, PNLIPRP1, PNLIPRP2, PODXL, POFUT1, POGLUT1, POGLUT3, POLI, POLM, POMGNT2, PON1, PON2, PON3, POR, PPA1, PPCDC, PPCS, PPFIA1, PPIC, PPID, PPIE, PPIL1, PPP1R14A, PPT1, PRDX1, PRDX3, PRDX6, PRELP, PREP, PROK1, PROK2, PROS1, PRPSAP1, PRPSAP2, PRSS2, PRSS22, PRSS27, PRSS3, PRSS57, PRSS8, PRTFDC1, PRTG, PRXL2A, PSAPL1, PSG1, PSG3, PSG4, PSG7, PSMB4, PSMD9, PSME2, PSRC1, PTGDS, PTGES2, PTGFRN, PTGR1, PTGR3, PTHLH, PTK7, PTN, PTPRF, PTPRJ, PTPRM, PTPRN2, PTPRS, PTS, PTX3, PVALB, PVR, PXDN, PXN, PZP, QDPR, QPCT, QPCTL, QSOX1, QSOX2, RAB22A, RAB31, RAB6B, RABGAP1L, RALB, RAP1GDS1, RARRES1, RARRES2, RBM17, RBP1, RBP2, RBP4, RBP5, RECQL, REG1A, REG1B, REG3A, REG3G, RELT, REN, RET, REXO2, RFESD, RGMA, RGMB, RIDA, RIGI, RMDN1, RNASE1, RNASE2, RNASE3, RNASE4, RNASE6, RNASET2, RNPEP, ROBO1, ROBO2, ROR1, ROR2, RPIA, RPN1, RPS6KA1, RRM1, RRM2B, RSPO1, RSPO3, RTBDN, RTN4IP1, RTN4R, RTP4, RWDD1, S100A14, S100A16, S100A4, SAA1, SAA2, SAA4, SAMD9L, SAR1A, SARS2, SAT2, SBDS, SCAMP3, SCARA5, SCARB2, SCARF1, SCARF2, SCG3, SCGB1A1, SCGB3A1, SCGB3A2, SCLY, SCO2, SCRN1, SCUBE1, SCUBE3, SDC1, SDCBP2, SDF2, SDF2L1, SECTM1, SELE, SELL, SELP, SELPLG, SEMA3C, SEMA3G, SEMA4A, SEMA4D, SEMA5A, SEMA6A, SEMA7A, SEPSECS, SERPINA1, SERPINA10, SERPINA11, SERPINA12, SERPINA3, SERPINA4, SERPINA5, SERPINA9, SERPINB13, SERPINB5, SERPINB8, SERPINB9, SERPINE1, SERPINE2, SERPINF1, SERPINF2, SERPING1, SERPINH1, SESTD1, SETMAR, SEZ6L, SEZ6L2, SF3B4, SFRP1, SFRP4, SFTPA1, SFTPA2, SFTPB, SFTPD, SGK3, SH3BGRL2, SH3BGRL3, SHANK3, SHBG, SHH, SHMT1, SIAE, SIGLEC1, SIGLEC12, SIGLEC14, SIGLEC5, SIGLEC6, SIGLEC7, SIRPG, SIRT3, SKAP1, SLAMF1, SLAMF6, SLAMF7, SLAMF8, SLC16A1, SLC39A14, SLITRK1, SLITRK3, SLITRK6, SLPI, SMAP1, SMOC1, SMOC2, SMPD1, SMPDL3A, SNAP29, SNCA, SNCG, SNPH, SNX1, SNX8, SNX9, SOD1, SORCS2, SORD, SORT1, SOST, SPARCL1, SPATA20, SPHK1, SPHK2, SPINK1, SPINK2, SPINK4, SPINK5, SPINK6, SPINK7, SPINT1, SPINT2, SPINT3, SPOCK1, SPOCK2, SPOCK3, SPON1, SPON2, SPRY2, SRA1, SRGN, SRI, SRL, SSC4D, SSC5D, ST3GAL1, ST3GAL6, ST6GAL1, ST8SIA6, STAMBPL1, STARD5, STIM1, STK4, STX16, SULT1A1, SULT1A3, SULT2A1, SUMF2, SV2A, SVEP1, SWAP70, SYK, SYT11, TAC1, TACSTD2, TAFA5, TAGLN, TAGLN2, TBC1D17, TBC1D23, TBCB, TBCC, TCEA2, TCL1A, TCN1, TDRKH, TEC, TEK, TES, TESC, TF, TFF1, TFF2, TFPI, TFPI2, TFRC, TGFA, TGFB1, TGFBI, TGFBR3, TGM2, TGM3, TGM4, THBD, THBS2, THBS4, THG1L, THOP1, THPO, THSD1, THY1, TIE1, TIGIT, TIMD4, TIMP3, TIMP4, TINAGL1, TIRAP, TK2, TLE5, TLR3, TMEM106A, TMEM106B, TMEM132A, TMEM132B, TMEM132C, TMEM132D, TMEM190, TMPRSS15, TMPRSS5, TNFAIP3, TNFAIP6, TNFAIP8, TNFRSF10B, TNFRSF11A, TNFRSF13B, TNFRSF14, TNFRSF17, TNFRSF19, TNFRSF1B, TNFRSF6B, TNFRSF8, TNFRSF9, TNFSF10, TNFSF11, TNFSF12, TNFSF13, TNFSF14, TNFSF8, TNR, TP53I3, TPM4, TPMT, TPPP3, TPSB2, TPST1, TPST2, TRDMT1, TREML2, TRIM3, TRIM5, TSG101, TSTD1, TWSG1, TXNDC15, TXNL4B, TYMP, TYRO3, UBASH3B, UBE2F, UBXN2B, UCMA, UGDH, UGT1A6, ULK3, UMOD, UNC45A, UNC5C, UNC5D, UPP1, UROD, UROS, USP15, UST, VAMP5, VASH1, VASN, VAT1, VAV1, VCAM1, VCAN, VEGFA, VEGFC, VIM, VIT, VMO1, VNN2, VOPP1, VPS26A, VSIR, VSTM1, VSTM2L, VTCN1, VWA2, WARS1, WASF1, WASF3, WFDC1, WFDC2, WFIKKN1, WFIKKN2, WIF1, WWP2, XCL1, XCL2, XXYLT1, YWHAB, ZBTB16, ZFAND1, ZG16B, ZYX
